Source: Rummagene, which extracts columns of genes from supplementary tables. Genes are given as human symbols even where the study used another organism, and not in the table's order.

Genes (6): ATP5PF, F2, F3, F5, F7, F8
Column: 41598_2019_Article_47586.nxml--Formula_code; 41598_2019_47586_MOESM1_ESM.docx-4-Code
Caption: The utilized polymer (PLGA) was commonly used in the preparation of nanocapsules delivering anticancer molecules18–**2**  Characterization of baicalin nanocapsulesF1F2F3F4F5F6F7F8

Paper: PMC6667692
